Paper: PMC11313397
Gene lists read by software from the paper's tables and supplementary files (Rummagene). Names were converted to human gene symbols, whatever the organism studied; row order is not kept.

Column: ijms-25-08467.nxml-Table_3-Unnamed_0
Genes (10): ADORA3, ALOX15, CLC, HRH4, IDO1, IL5RA, PRSS33, SIGLEC8, SLC29A1, SMPD3
